Paper: PMC13792213
Gene lists read by software from the paper's tables and supplementary files (Rummagene). Names were converted to human gene symbols, whatever the organism studied; row order is not kept.

Column: mmc2.xlsx-Proteins_Assigned-Gene_Name
Genes (41): DNAJA1 COG7 H1-2 EBP TUBB4B DNAJB1 MT-ND5 SERPINE1 HSPH1 CCN1 TUBA1B NECTIN1 TUBAL3 EEF1A1 APP PKP1 ZFP36L1 SERPINB2 TXNRD1 HSPA5 GBP1 DNAJB4 MBP BAG3 TUBA1C NUP160 SEC24D HSPA1B TF DST HSPA6 FN1 PSMG3 PTK2 GORASP2 TUBB HMOX1 PTPRF SDC1 CKS2 UBE4B
